Source: Rummagene, which extracts columns of genes from supplementary tables. Genes are given as human symbols even where the study used another organism, and not in the table's order.

Genes (1556): SMNDC1, NFX1, S100A4, ADAT2, DDX20, ENO1, CCT4, MBNL2, PELO, FRG1, RBM33, SUPV3L1, IPO13, CSTF2T, SARS2, HELZ2, MTO1, DENR, MTFMT, AAR2, EIF4E2, YWHAG, KTN1, RPS17, SRSF3, ARCN1, SCAF11, ACIN1, FTO, C1orf35, MEX3B, RPL13A, HNRNPH2, RPS15, RANBP17, RC3H1, MRTO4, RCC2, TSEN2, PUSL1, PTCD1, MRPL28, PTPN1, PPHLN1, CARS2, SERBP1, CPSF4, MSI2, EIF5AL1, NONO, ALKBH8, SRRM2, LARP4B, NOP9, DNMT3B, ZFC3H1, LSM3, GEMIN2, MRPL48, MRPS18A, WDR12, RBPMS, ZC3H4, DDX21, SRP54, PSMA6, CNOT10, RBMS2, ZC3H10, MRPL54, DDX47, RPL36, MRPL16, LRRFIP1, YARS1, CHLSN, SNRPC, RBM42, RAVER1, CDK5RAP1, APEX1, RTCA, TRMT112, ZC3H11A, SNRNP200, CIRBP, CCNT1, DDX3Y, GEMIN5, NME1, MRPS21, NOM1, GNL3L, CNOT4, SRP72, EXOSC3, HENMT1, RPL8, ABT1, MANF, DDX23, ZCCHC24, IPO7, APOBEC3G, RPL23, FASTKD1, MRPL18, NARS1, RPL35, C1QBP, GRWD1, PES1, RPS15A, RPS20, DAZAP1, SMAD1, TPT1, WDR6, RPS7, EIF1AY, EDC3, TMSB4X, RBM11, FCF1, THOC6, SNRNP25, AQR, EIF6, POLR2K, DHX38, MKRN3, FAM32A, EDF1, POLR2G, ZCRB1, CWF19L2, TSEN34, GPKOW, PRPF38A, PTGES3, PRKDC, GAR1, USO1, WBP4, HBS1L, TRAP1, RNASE6, PPP1R8, EIF1B, ZRSR2, HNRNPUL1, ISY1, RPS5, SNUPN, MRPL55, XPO5, EIF3C, NOP58, LSM4, YTHDC1, DDX59, MRPL50, RTN4, RBM12B, ATXN1L, RNASEH2C, HNRNPDL, FAU, RBMS1, DUS3L, RPL26, TSLIG3B, FDXACB1, UPF3A, RPS11, ABCF1, ASCC1, RBM5, TRMT10C, LSG1, NARS2, DHX32, RNASEL, RBM12, TRUB1, PAN2, C1orf52, CELF1, RBM18, MRPS11, PABPC3, DDX55, DDX50, NOP16, DHX15, RPN1, PNPT1, SF3B1, XPO6, PDIA3, RC3H2, UBA1, MRPL42, INTS8, APEH, CSDE1, EIF5B, UBA52, XRCC6, MRPL36, POLR2D, HNRNPU, DUT, SSB, RAE1, MSL3, SEPSECS, TSNAX, FUS, SAP18, SMAD2, DCP2, RPL38, PRPF39, FARSB, MEX3A, NAT10, MRPL40, ZNHIT6, UTP18, TFB1M, TFAM, SNRNP40, ZC3H18, TIPARP, CCDC9, TDRD3, HNRNPA1L2, MBNL3, PTCD3, SAMHD1, TUT4, IFIT2, PARP12, NYNRIN, ESRP2, CLP1, MAK16, KHDRBS2, EZR, MRPS6, SBDS, EIF4H, SYNCRIP, RRS1, TYW3, EXOSC10, EZH2, SETD1B, MRPS5, MYEF2, ASH1L, ARHGEF1, HNRNPH1, CALR, ZCCHC3, RPS3, CNOT7, EIF3E, INTS5, CAST, ZCCHC14, KIF1C, CRYZ, MTDH, PRR3, INTS10, AIMP1, UTP20, MRPS25, NOL9, ANGEL1, PWP2, PNO1, EIF3M, ZC3H7A, INTS12, TRIM71, YRDC, TNRC6B, DDX41, MAZ, SNRNP35, CPEB4, RRP7A, DZIP1, EEF1B2, MBNL1, RBM39, TNS1, POLR2J, HNRNPL, RPS27L, SMAD3, EXOSC4, PIN4, SF3A1, CARS1, XRN1, TARS2, FARS2, RNF113A, DALRD3, OAS3, LUC7L, RTCB, BMS1, NUSAP1, ZNF239, GFM2, PATL2, PABPC4, SNRPA1, ZC3H14, NUDT21, SSBP1, NCBP1, CPSF1, EIF2AK4, FKBP3, SLC3A2, BYSL, CNP, NSUN6, R3HDM2, CORO1A, MATR3, ANKRD17, PABPN1, U2SURP, SRSF5, TDRKH, ABCE1, LRPPRC, RBM14, TENT4B, INTS1, AFF3, MRPS35, RPL18, MAP4, MRPS18C, ZYX, MPHOSPH10, RPL22, POLR1E, MRPL34, TAF9, TSLIG3A, TGS1, NUDT16L1, EEF1A1, PHRF1, RALY, SMG6, TBL3, EIF3H, CWC25, MVP, LSM12, THUMPD2, CLNS1A, ALKBH1, STRAP, EXOSC5, LARP1, FTSJ1, SRSF12, IMMT, PRPF38B, TRNT1, PSTK, EIF1AD, HNRNPLL, NCBP2, NSRP1, PPRC1, EIF4B, MRPL15, EIF2AK1, TLR7, RBM15B, PRIM1, LSM7, CNOT8, MFAP1, MRPL23, NAA15, DUS4L, RPS27, SCAF4, RPL30, RPL19, RPL7L1, DIS3, MTIF3, MKI67, TRMT2A, G3BP2, TOE1, P4HB, SKIC8, RPUSD4, RPL39, METTL1, AHNAK, REXO1, RPL24, TRMT1, HARS1, RTF1, DARS2, RPSA, HELZ, TRMT44, RDX, RPL32, CASC3, RPS19, PPARGC1B, CCT6A, FAM120A, MRPL46, MRPL12, REPIN1, ELAVL4, SURF6, USP10, EIF4E, GEMIN6, LLPH, RIOK2, KNOP1, BCLAF1, TPR, YTHDF3, MAGOH, CCAR2, EIF2AK3, SF3A3, CAPRIN1, PARK7, DDX27, RPS29, RPL31, EIF3B, FKBP4, EIF4G2, RPL18A, FASTKD4, ILF3, RBM44, PRPF18, UPF1, HTATSF1, ESF1, SRSF8, DDX39A, DHX9, AUH, NOP2, RAVER2, WDR36, IFIT5, SF1, EXOSC1, ZNFX1, DDX31, TSR2, GTF3A, RPL14, MRPL37, KMT2C, PCBP3, TSR1, RPL34, AGO4, SLC16A3, IPO5, HNRNPA3, RPL39L, TRPT1, RARS2, TENT2, IARS1, HEATR1, ZC3H8, RSRC1, AEN, EARS2, TWF2, XRCC5, IMP3, CDC5L, TCERG1, WDR43, TFRC, DAP3, STAU1, NOL12, UTP14A, POLR2A, RP9, HMGB2, GLRX3, TRIM25, HNRNPA2B1, RSL1D1, SYF2, GTPBP1, DDX24, RCL1, ZNF473, ZNF385A, RPP38, SMG7, SF3B4, PRDX1, HABP4, RPP25, MIF4GD, TUT7, NAP1L4, MRPL14, NPM2, UBTF, C2orf15, SNRPN, EXOSC7, SECISBP2L, SNRPA, TSR3, NGDN, DXO, CWC22, HNRNPK, NPM1, PPIL3, POLR2L, FXR2, PPIL4, METTL14, PUS10, FLYWCH2, RNGTT, MRPL24, ZMAT3, NOC2L, PRPF4, CD2BP2, IPO8, GOLGB1, RPL27A, DMGDH, RPL22L1, ISG20, HNRNPD, DHX8, MRPL11, PIWIL2, FASTKD3, SPATS2L, POLDIP3, RPLP1, YTHDF2, HSPD1, IPO11, OASL, U2AF1, ISG20L2, FTSJ3, LYAR, EXO1, PLEC, HNRNPA1, CNOT6L, IARS2, AFF1, MRRF, SRRM1, KHSRP, AFF2, RPL36A, EXOSC8, UTP14C, NIFK, ZCCHC2, LRP1, MRPL51, SF3B2, RIGI, TSLIG3C, DNAAF2, CSTF2, FAM120B, EXOG, RPS16, LSM14B, XPO7, WDR3, DCPS, DDX42, SAFB, SETX, DNAJC17, NOC4L, MRPL3, AARS2, CMSS1, PTBP2, SLU7, CCDC47, MCTS1, NAF1, CPSF2, TRMT2B, RPS28, SNTB2, ZFP36L2, SNRPF, EIF4G3, HDLBP, DHX36, NSUN4, ZCCHC9, RPS18, FSCN1, RPL4, NELFE, ZC3H6, USP39, ZNF622, NVL, CPSF3, ZNF579, RPS19BP1, NOL8, RIOK3, TARBP1, MRPS33, TIAL1, EIF3A, NDUFV3, ADD1, MRPL20, QRSL1, FARSA, YARS2, MEPCE, HMGB1, LAS1L, SARNP, MRPS23, ZCCHC17, PUM1, FASN, CNOT6, RPS3A, PRRC2C, U2AF2, CAPRIN2, TBL2, KRR1, MRPS17, SUMO1, TOP1, RBMXL1, MRPL47, RPS4X, RRP1, INTS3, NOSIP, TRIM21, RPUSD3, AKAP8, PUM2, YWHAZ, RNH1, ACTN4, SNW1, PABPC1, PIH1D1, KARS1, SNRPB, ZCCHC7, TARS3, ERI1, SNRNP27, RNPS1, RBM48, EXOSC2, RNASEK, RBM47, POLR2E, PEBP1, MRPL13, EIF4A3, NHP2, USB1, BRIX1, RNASEH2B, EIF3I, ACAA2, UPF2, RRP1B, DUS1L, EIF5, PDCD7, LARP4, EIF4G1, FDPS, SON, NOL10, RPS4Y1, CELF2, PKM, RBM28, NUFIP2, HSPA8, NOL11, MRPL49, NOB1, EIF2B2, METTL5, LCMT2, PRPF8, REXO4, SAMD4A, CWC15, MTIF2, WDR83, SUB1, AARSD1, TLR8, MRPL41, CHTOP, RPS2, DDX17, SUPT16H, RBM45, DDX19A, DHX57, DDX56, AGO2, CACTIN, USP36, HNRNPH3, PINX1, TFB2M, GNL1, DUSP11, CSTB, PPWD1, TRMT10A, SMG1, CEBPZ, EIF3K, FASTKD5, MRPS18B, UBE2L3, ZNF768, EIF3J, SSU72, EIF4A1, LUC7L3, GTF2F1, DRG1, PAPOLB, TRIM56, HEXIM2, H1-2, QKI, TLR3, GRSF1, TYW2, ENDOV, GTPBP2, SND1, COA6, APOBEC3F, SIDT2, CCDC59, EMG1, RPL13, GTPBP10, POP7, CNOT11, TENT5A, SRFBP1, SF3B3, CKAP4, SNIP1, BCCIP, DHX35, SKIC2, CNOT1, CHD2, BAZ2B, PTRH2, OAS2, LONP1, DZIP1L, LSM2, MRPL38, HUWE1, CPSF7, NOP10, RNMT, PRORP, SRSF1, ALDH18A1, RSL24D1, SRSF2, NXT1, SYMPK, RNASEH2A, PNN, RPL37, H1-0, MRPL19, WRAP53, SFSWAP, SHQ1, GTPBP4, RPP40, PARN, PRRC2A, EIF5A2, ADARB1, CHERP, TARDBP, XPO4, XPO1, PDCD4, NPM3, TENT4A, PARP1, CSTF3, RRP36, DHX37, PLRG1, PHAX, SRSF7, FASTK, EWSR1, AKAP8L, ERI3, DDX28, RBM43, DYNC1H1, MRPS30, INTS2, RANBP6, HERC5, KPNB1, PCBP4, RANBP2, NUCLEOLIN, TNPO2, LARS2, MTG1, ATXN2, RBBP6, MKRN1, EPRS1, DCP1B, RPS12, TRMT11, ZRANB2, IMP4, TUT1, EIF3D, LSM1, DDX18, METAP2, H4C8, SMAD7, UBE2I, R3HDM1, GLE1, AARS1, PAIP1, PAIP2, TSEN15, TRMT61B, LSM10, TRMT1L, MRPS7, TRIP6, SMG8, SRSF6, FBL, PSMC1, EEF1E1, HSPA9, PRP4K, UTP23, RBM26, PAPOLA, WARS1, AGO1, AFF4, CWF19L1, TYW1, DDX43, SAFB2, LTA4H, CLK1, ERI2, PPIA, GTF2E2, NKRF, RO60, SNRPD2, TES, INTS6, IGHMBP2, FMR1, PAIP2B, MTRF1, SUPT5H, EIF2D, LGALS3, ENOX1, XAB2, SMAD4, HNRNPA0, NUFIP1, RRP9, RNASE2, ZNF106, INTS4, C1D, PPAN, MRPL43, RPL17, DDX19B, PUS7L, DNTTIP2, RARS1, ERN1, RPLP0, PARS2, ZC3H3, PRPF40A, CANX, GEMIN4, RBM17, EIF3G, PABPC1L, RBM38, CWC27, DYNLL1, EEF2, CCDC124, SREK1, CRNKL1, URB1, BARD1, RPS14, HARS2, ELAC2, TRDMT1, RUVBL1, UPF3B, TCOF1, CCAR1, MTRFR, STRBP, EBNA1BP2, CDK9, GEMIN7, MRPS9, IPO9, PPIG, MYBBP1A, SMG5, PURG, SF3B5, PRPF40B, POP5, PIWIL4, VARS2, DYNC1LI1, PPIH, MRPS26, CNOT2, RPL36AL, AGO3, HSPB1, FLNA, PKN2, DDX1, CARHSP1, RNPC3, SPATS2, PDIA4, BZW1, PAPOLG, LARP7, ANGEL2, PRPF3, DGCR8, GEMIN8, TXNL4B, R3HCC1, RPP25L, PURA, EIF4ENIF1, NSUN3, POLR2I, RPS24, SLC4A1AP, RPL15, HNRNPR, SCG3, UTP15, PPIE, DHX30, EIF4A2, SNRNP48, SUPT6H, RPL35A, KIN, HSPE1, UBFD1, PUS1, PNRC2, VARS1, EIF2B3, DIAPH1, XRN2, SEC61B, CCNT2, RPL3, ANKHD1, NOA1, SYNE1, RBM34, KHDRBS1, TARBP2, GATC, DRG2, BZW2, LSM14A, DKC1, IFIT1, LRRFIP2, BCDIN3D, MTHFSD, SRP14, DIS3L2, WDR4, SRSF10, LARS1, HSP90AA1, INTS9, PDCD11, MRPL9, DDX60, SRSF4, DHX58, PSIP1, SART1, TTF2, MECP2, NQO1, RAN, SLBP, METTL25B, DDX54, MRPL32, SLTM, ADK, LARP1B, MRPS10, API5, NOL6, PPP1R10, SMN1, THRAP3, MRPL33, MTRF1L, DDX6, YWHAE, SECISBP2, NANOS1, STIP1, HDGF, SNRPD3, RBM4B, EEF2K, RPUSD1, TRMT5, POLR2H, IGF2BP2, HNRNPUL2, MRPL2, GSPT1, EIF1AX, DDX10, NSA2, BOP1, BAZ2A, LSM5, WDR75, HADHB, CMTR1, CISD2, IGF2BP3, DBR1, RPL21, RPS10, APTX, RBM19, RPF2, TSN, GPATCH4, TCF20, CNOT3, CMTR2, LRRC59, RBM4, TNRC6A, CPSF6, MPHOSPH6, OAS1, TNPO1, PUF60, ZC3H12D, CNBP, RBM25, MRPS14, SRSF11, CLK3, NOP14, RBM3, MTPAP, MRPS16, RPL6, SUGP2, HLTF, UHMK1, HEXIM1, RPUSD2, RPLP2, PLD6, CCDC137, PUS7, PSMA1, EIF2B1, ZMAT5, TXNL4A, C14orf93, CPEB3, EIF2S1, PRKRA, ATXN2L, EED, SNRNP70, G3BP1, MRPS31, NOC3L, STAU2, SRPK2, DHX16, SLIRP, EIF2S3, TRIT1, FIP1L1, KHDC1, SART3, PRPF31, NUDT16, EFTUD2, TDRD9, MRPL27, KAT8, ZC3HC1, FAM120C, IREB2, ALDH6A1, NXF1, GRB2, ZC3H15, POLRMT, RPL29, KHNYN, DHX33, METTL3, TDRD1, RBM6, PABPC5, ENOX2, DDX60L, SFPQ, RRP8, GRN, RIOK1, TRMU, SCAF1, CTU2, TEP1, ZNF326, APOBEC2, GPATCH1, RBMX2, MRPL22, KRI1, PSMD4, CLASRP, RBM10, KHDRBS3, RBPMS2, SRP9, RBM7, PCBP1, MRPL39, FNDC3A, REXO2, TDRD7, LSM11, RPL23A, DARS1, TASOR, ZC3HAV1, MRPS22, RRBP1, H1-5, NOLC1, EDC4, WDR46, TARS1, SRP68, XPOT, CELF4, GNL2, PHF5A, UCHL5, ZFR, ALKBH5, GSPT2, UTP3, NOP56, RPL7, HINT3, RPS9, EXOSC9, RPL11, ZC3H12A, THOC2, RUVBL2, SCAF8, HNRNPC, BTF3, ZFP36, RPS8, GAPDH, MRPL10, SEC23IP, DEK, ALYREF, SERPINH1, RPS27A, MOV10, GUF1, HNRNPAB, TEFM, RBM23, SNRPE, DCP1A, RRP12, NSUN7, TRMT10B, R3HCC1L, TSEN54, MRPL1, TRMT13, NUP153, SNRPD1, THOC1, DICER1, CSTF1, WARS2, DIS3L, ADAT1, PTBP3, HNRNPF, MRPL52, SNRPG, TYW5, DROSHA, DHX29, INTS7, ETF1, RPL5, SNRPB2, TIA1, TNPO3, TAF15, ZMAT2, PRPF19, RPGR, SUCLG1, FUBP3, MRPL45, YBX1, ADARB2, THOC7, METTL16, ZC3H7B, PHF6, TFIP11, CRKL, SETD1A, HSP90AB1, MRPL35, RPL28, RBM8A, RPL10A, DZIP3, ZCCHC8, NXT2, GFM1, IFIH1, AKAP1, GCFC2, THG1L, EXOSC6, DNAJC21, POLR2B, DUS2, RPL27, TRMT61A, KGD4, EIF2AK2, UBAP2L, NSUN5, PURB, SEC63, PA2G4, SRBD1, MAGOHB, YTHDF1, RBMX, TRUB2, PARP4, GNL3, EIF3L, THUMPD1, POP4, IPO4, IFIT3, ATXN1, FNDC3B, SRA1, NAA38, FASTKD2, DCAF13, PDE12, GPATCH8, DHX40, RPL7A, EIF4E3, CDC40, SRP19, GANAB, MRPS27, BUD13, UNKL, MRPL44, FYTTD1, RNASE1, RPL41, TNRC6C, LRRC47, MRPS34, RBM27, PUS3, MRPL17, STXBP1, EIF2B4, ANG, PAN3, COL14A1, ZNF346, KRT18, PATL1, RPL10, SPEN, MRPS12, RPL26L1, RNASEH1, RPS25, FSAF1, CHD3, CDC42EP4, CLK2, U2AF1L4, TRMT6, BICC1, NOL7, ZC3H12C, AIMP2, AATF, RPS23, UBAP2, NIP7, PRPF6, RPP14, APOBEC3C, DHX34, MARK2, C11orf68, SWT1, SMG9, GTPBP3, ELAC1, CLK4, METTL2B, THOC3, RNASET2, RBM41, NUTF2, ZFP36L1, MRPL30, PRRC2B, RPL12, TST, ZNF638, CTNNA1, WDR5, NUP42, MRPS24, EIF2A, ZC3H13, SUZ12, URM1, N4BP1, MRPS2, PTCD2, RPL9, CSRP1, ZC3H12B, TUFM, FXR1, PPARGC1A, PCBP2, ARHGEF28, SRSF9, RBM15, PCF11, RDM1, METTL2A, SUPT4H1, POLR1G, SRRT, FUBP1, TPD52L2, MDH2, RPS21, NMD3, RBFOX2, MEX3C, THUMPD3, SF3A2, EIF5A, ERAL1, QTRT1, RPL37A, PQBP1, HLA-A, MRPL21, ILF2, PTBP1, SUGP1, MARS2, MRPS28, POP1, IFI16, EIF2B5, RPP30, PSPC1, NGRN, RRP15, RPF1, SAMD4B, DDX51, SIDT1, TRNAU1AP, DDX52, ZC3HAV1L, ZNF598, TRA2A, SSRP1, DDX5, ANXA2, RPS6, ELAVL1, ADAR, CPNE3, RPS13, UNK, MRPL4, RBM22, AGFG1, RPS26, SMAD5, ACO1, TSFM, SAMSN1, DIMT1, EEF1D, YBX3, CPEB2, SMAD9, LSM6, EIF2S2, DNAJC2, RNASE3, TRA2B, EIF3CL, UTP6, DDX49, URB2, TXN, YTHDC2, HNRNPM, DDX3X, BRCA1, SETD7, POLR2J3, BST2, CTIF, EIF1, MKRN2, PTRHD1, PELP1, CCDC86, SLC25A5, EEFSEC, THOC5, MRPS15, DDX46, DNMT1, NSUN2
Column: Table_6.xlsx-HSC_CMP-Table_6_v1
Caption: rate (FDR) <0.05; ≥1.2 log2 fold change was considered for HSC and CMP comparison) (**Supplementary Table 6**)  Click here for additional data file

Genes (1607): AEN, PTCD2, DDX20, TRUB1, PUS7, C14orf93, DZIP1L, RBM48, RARS1, CCDC86, NOL8, AIMP2, RBM15, ERI1, CELF4, AARSD1, CWC27, DDX51, TRIM56, PRIM1, PNRC2, FASTKD4, MTG1, LRRFIP1, SNRNP35, GTF2F1, ELAC1, PTCD3, KHDRBS1, SMAD5, CLK2, PUS3, SETD7, YBX3, EIF4H, TFB2M, OAS3, CNOT8, DDX43, MRPS31, GEMIN8, EIF4E2, MRPL20, KHNYN, SF3A3, NUSAP1, TUT1, ALYREF, C2orf15, APEX1, LSM11, YRDC, SNRNP48, APEH, RPL5, SUPT5H, RPS3, LSM10, DHX35, MRPL55, SCAF8, DDX39A, ZC3H7B, CSTB, NXT1, POP5, ANGEL2, RTF1, RPL38, SERBP1, MRPL24, ATP5F1C, RNF113A, HNRNPAB, NDUFV3, TPR, SMAD1, QRSL1, MEX3D, YWHAE, IMP4, CTNNA1, PA2G4, TSLIG3A, UTP18, AATF, FARS2, TRMT112, TSFM, TRMT2A, APOBEC3F, UTP4, BRIX1, GSPT1, OAS2, TUT4, HARS2, CHTOP, PRRC2A, FAM32A, EDF1, RRS1, DNMT3B, DDX41, PNO1, EIF4G1, FLNA, PATL2, NKRF, DBR1, TDRD9, EXOSC6, LCMT2, RPL6, NELFE, CHERP, PRPF8, MRPL36, NSUN7, SRSF12, EIF3B, PRPF6, TUT7, PRKRA, TRMT5, NONO, AARS1, ZC3H13, PHF5A, LRRC59, KAT8, SRP54, TRPT1, RNGTT, UBE2I, NOP10, EXOSC7, RPS17, RTCA, NOVA1, EARS2, GFM1, INTS9, PSMA1, POLRMT, MRPS14, SRSF2, MARS2, CPEB3, EXO1, RPS27, DALRD3, ELAVL1, TRIM21, MRPS22, TNS1, CELF2, RPS29, MRPS5, NPM3, N4BP1, CNOT7, EIF2A, LSM4, EIF3H, PPIH, RNPS1, QKI, RPL35A, ELAPOR1, OAS1, DDX39B, EIF4B, ZC3H3, TBL3, LLPH, SAMD4A, PRDX1, EXOSC3, RARS2, METTL14, ADAT1, MRPL27, LRRC47, FKBP4, ESS2, CWC15, TENT4B, DHX32, HNRNPA1L2, TDRKH, DXO, DHX37, EIF1AY, HNRNPA0, LSM6, RBM45, ELAC2, FTSJ1, DDX10, NOL9, ZNF326, EFTUD2, PRP4K, DDX5, LARS1, SMAD4, MTRF1L, SYF2, RPS15A, RPS9, POLR2G, RPL35, RNASE6, ZNF473, LARP7, URB2, CMTR2, EED, FAM120A, RNASEH2A, DHX40, YWHAZ, NIFK, EEF1AKMT2, RBM19, STXBP1, BCDIN3D, WDR36, GPKOW, MTRF1, PAIP1, KHDC1, POLR2K, HSPE1, LSM7, CDC5L, DDX55, GPATCH8, PRPF3, DDX19A, SERPINH1, SNTB2, PABPC4, EIF5A2, PARP1, PURA, EIF2AK3, MARF1, ADARB1, TYW3, SRP68, WARS2, MRPL40, RPS11, MRPL14, PNN, LSM14A, RPS5, VARS1, LRRFIP2, IPO5, RBM14, MRPL13, THUMPD3, AHNAK, RPS16, NPM2, ZCCHC7, PPIL3, YWHAG, PAPOLB, NCBP1, RNMT, TARBP1, EXOSC5, DRG2, CLNS1A, RPL7L1, LARP4, PDIA3, RPS14, CPSF6, MSI2, PPRC1, UHMK1, CACTIN, SFSWAP, FAM120C, KRI1, TIA1, PUM3, EIF5, CPSF7, SSU72, UBA1, CDK9, AGO2, RAMAC, SF3B4, PRRC2B, PPIA, PARN, EIF3L, HDGF, CD2BP2, IMMT, RPL22, PRORP, RPS19, RPL39, SRSF11, CHLSN, HARS1, CCDC137, TEFM, FKBP3, PRPF31, MRPL9, RPS25, PWP2, RPL13A, POLR1G, ATXN1, RNH1, MRPL18, MRPL52, RBM6, INTS3, KIF1C, EIF5B, TRMU, UBAP2L, CLK4, RPS3A, MPHOSPH10, ARHGEF28, NOA1, RPL15, ZC3H12B, SUPT16H, WDR6, UTP23, AKAP1, EIF3D, PDCD4, NXF3, CCAR2, DDX31, RBM10, TSEN54, SART1, ALKBH5, PELP1, AKAP8, EIF2B4, RBM7, LARP4B, MRPS9, SUZ12, TLR8, DYNC1H1, CALR, CPSF4L, SRA1, RO60, KMT2C, TRUB2, RPUSD3, ERI2, MEPCE, DNAAF2, ALKBH1, MBNL1, DHX33, RPL34, DDX46, RNASEK, PYM1, TUFM, FTO, U2AF2, MTREX, EIF1AX, NUFIP2, GNL2, MRPS33, ARCN1, SYMPK, DDX60L, TRA2B, DMGDH, TSR3, STAU2, MRPS18C, SAFB2, PTRH2, USP39, ADAT2, TRIM25, NOL7, REXO4, PPP1R8, PURB, DDX17, LSM1, METTL16, TPT1, TOP3B, ZNF768, SMAD2, NAA15, RACK1, PUS10, MTDH, PPIL4, SRSF5, APOBEC3G, TIPARP, REXO1, EIF2B1, IFIT3, NXT2, MRPS6, DDX59, PAPOLG, CWC22, HSP90AB1, POLR2I, TCERG1, YARS2, NAF1, DHX16, ZC3H12C, EDC3, LYAR, WDR75, DDX3X, SNRPD1, RPL27, DIS3L2, G3BP2, EXOSC2, DHX38, EEF1E1, SNRNP25, PIWIL4, POLR2J, EMG1, ILF3, ASH1L, TARS1, SMAD9, IREB2, DCPS, GNL3L, MIF4GD, RPL26, NOSIP, ZCCHC8, WDR5, ACTN4, PIN4, CARS1, RPUSD1, TOE1, SNRPD3, AFF1, AGO1, CNOT6, USP36, RNASE3, MRPL35, CCAR1, UPF3A, FASTKD3, ELAVL4, RPS27A, CDC42EP4, SBDS, DDX28, PCBP4, RBM44, UNK, UCHL5, TYW5, INTS7, SIDT2, RPL39L, FIP1L1, MRPL44, RANBP6, CNOT10, ZC3HAV1L, TNRC6C, TFIP11, WDR83, AFF3, MRPL3, PRPF38B, METTL3, SUPT4H1, TENT5A, EIF4A3, SLC3A2, PAIP2B, H1-2, PARP4, TRMT10C, MRM3, LSM5, FXR2, PLD6, INTS8, DIS3L, FTSJ3, UTP14C, NOB1, ANKHD1, MDH2, H4C8, EIF1AD, RBMX, PRPF40B, EIF2S2, ERAL1, PHAX, R3HCC1L, CHD2, RRP12, FRG1, TRMT6, RSL1D1, RBM4B, GTF3A, RBPMS, RPN1, PPAN, RIDA, RPUSD4, HLTF, PKN2, SRFBP1, RPP25L, FASTKD2, IARS1, HTATSF1, NUCLEOLIN, RAVER1, SHQ1, TSEN2, SART3, HNRNPF, MRPS16, SETX, QTRT2, PSIP1, ILF2, FYTTD1, RBM38, SRSF8, POLR2J3, MRPS21, UPF2, SNRNP200, SRP19, FBL, TRDMT1, ZNF239, SUPT6H, THRAP3, URB1, SNUPN, TRA2A, RBM23, MRPL33, TNPO2, RBM33, RPL41, TEP1, RIGI, MTHFSD, MTIF3, TGS1, ATP5F1A, REPIN1, SYNE1, GUF1, SLC4A1AP, RPL14, NOC2L, ERI3, NOC3L, C1D, CNOT6L, PABPC5, RP9, HNRNPLL, PABPC3, PKM, NOL11, RSRC1, EIF1, NOLC1, PUF60, SRSF1, XRN2, RPL10A, RBM12B, TRMT61A, PNPT1, GTF2E2, SETD1A, IPO4, RAVER2, YARS1, RPS15, EIF2S1, GTPBP1, EIF6, RBM3, POLR2H, AIMP1, ZNFX1, TRAP1, FMR1, ZCCHC2, NSUN4, MRPS2, TNPO3, POLR2L, ETF1, TARBP2, DHX8, SPATS2, DUS4L, MRPL38, SAP18, GSPT2, TES, STAU1, SUCLG1, RPGR, TSR2, ZMAT3, ZC3H12D, NOP2, MRPS35, PAN3, ZC3H6, HELZ2, DDX3Y, MRPL28, SNRNP40, MSL3, ZYX, TRMT11, RNASE4, RPS20, RBM5, FNDC3A, TOP1, USP10, RC3H2, MRPL41, HNRNPUL2, DCP1A, ZC3H14, RPS7, DIMT1, METTL25B, FLYWCH2, RUVBL2, HELZ, SPOUT1, UTP15, PRRC2C, PCBP2, TRMT10A, TSLIG3B, IFIT2, CLASRP, NSRP1, THUMPD2, HNRNPC, IARS2, ADK, ANKRD17, NOL6, ADD1, RRP36, METTL2A, RPL23A, CPSF3, MRPS27, SNRPB2, ZC3H12A, AAR2, AFF2, XPOT, IPO13, RPL36A, DUS3L, MBNL3, SNRPN, ACIN1, LRP1, RPF2, NSUN5, PRKDC, SNU13, EIF3M, CNOT4, SECISBP2, RUVBL1, HNRNPU, AGFG1, INTS10, FARSA, SRBD1, HNRNPH2, POLR1E, CNOT1, MRPL17, WRAP53, RBM18, BST2, RCC2, TRIT1, NFX1, KHSRP, SCAF1, MTRFR, MRPL4, MRPL15, ZNHIT6, MRPL1, RBM4, RPL37, TENT2, ERN1, HSPB1, MRPS17, ENO1, SMAD6, PTGES3, MRPL37, NSA2, CEBPZ, CCNT2, CKAP4, EZR, UTP14A, EEF2, MRPL23, NOL3, CTU2, ZNF385A, METTL1, MYBBP1A, BARD1, IPO11, HINT3, UBTF, HENMT1, EIF4E3, KARS1, HNRNPR, RBM17, ZC3H4, DYNC1LI1, STRAP, CCT4, INTS4, RPL11, PABPC1, DZIP3, RTN4, SRRT, NSUN3, ATXN1L, ALDH18A1, PDIA4, POLR2E, RPL3, ZFR, MRPL30, MANF, AGO4, EEFSEC, RIOK1, CPEB4, EIF3CL, DARS2, RPS28, MKRN3, PLRG1, GNL1, MOV10, URM1, CWF19L1, UTP3, TRNAU1AP, MBNL2, AARS2, YTHDC1, HNRNPK, DCP1B, FASN, STRBP, TXNL4A, PAPOLA, MRPL32, S100A4, HNRNPL, ZFC3H1, INTS11, NOL12, TRMT1L, MRPS25, ZGPAT, SURF6, LSG1, CPEB2, ABCE1, KIN, SF1, NSUN2, SPATS2L, LGALS3, NOP14, ZNF598, FXR1, TRMT61B, BYSL, SMG1, CNP, PIH1D2, FSAF1, PUM2, GPATCH4, RDX, MAP4, TST, METTL5, GEMIN2, MRPL43, TENT4A, GEMIN6, PCBP3, PCF11, PATL1, DDX18, LSM3, SNRNP27, IFI16, NOM1, TNRC6B, CNOT3, SRSF10, H1-0, HSP90AA1, PCBP1, DROSHA, RANBP2, TRMT1, APTX, RPS12, ZFP36L2, PPP1R10, CPSF1, PSMA6, MRPS28, PSPC1, RBBP6, UTP6, EIF5AL1, UPF3B, TAF9, GFM2, MRPL21, RPS4Y1, ZNF638, TRIP6, UBAP2, SRRM1, INTS1, MRPL34, SMNDC1, WDR43, DDX60, KGD4, MRPS12, XPO1, PTBP1, PARP12, LSM12, SKIC8, ZCCHC9, RANBP17, ALKBH8, SRSF6, SAMSN1, CARS2, ISY1, SETD1B, CAVIN1, GLRX3, RRP9, GLE1, PHRF1, DAP3, FDXACB1, CCDC59, DYNLL1, ACAA2, RBM11, SRRM2, TIAL1, MAGOH, RPL22L1, SRP72, HNRNPCL1, MRPL45, PUS7L, SF3B5, RNPC3, UBA52, FUS, RPS27L, THOC6, SF3B3, SNIP1, EIF5A, DNAJC21, MRPL16, EIF4ENIF1, DDX19B, TAF15, HSPA9, ZCCHC3, UNKL, NOP16, STN1, MRPL42, MRPL47, GEMIN4, ATXN2L, SRSF9, MRPS24, SMG5, TSEN34, CSTF3, SAMD4B, DCAF13, AUH, SSB, EIF3I, SRSF4, GRB2, EIF3E, HNRNPDL, TXNL4B, DDX23, DDX47, MRPL39, GATC, ADARB2, SNRPC, SMAD7, IGF2BP2, NVL, CSTF1, PAN2, EXOSC10, SAFB, DDX27, APOBEC3C, PUS1, LRPPRC, SMG8, RPS21, UTP20, PTCD1, EIF4G3, EDC4, XPO6, ANG, NOP56, MRPS11, MYEF2, DDX6, XAB2, KHDRBS2, DNMT1, RRBP1, SUPV3L1, THOC5, MRPS7, SLC25A5, RPL36AL, GCFC2, PARK7, GAPDH, PDE12, RNASEL, SNRNP70, CCT6A, C11orf68, RPL28, RBM34, VARS2, ZC3H11A, ACO1, HSPD1, GEMIN5, RALY, CCNT1, MAK16, BTF3, SF3A2, REXO2, ZNF346, TDRD1, EIF3G, POP4, EIF4G2, MECP2, TLR3, NOP58, CNOT2, CCDC9, RPSA, MRPL51, EEF1D, IMP3, DICER1, SNRPF, MRPS15, CAPRIN1, RPLP1, RNASET2, NOP53, PIH1D1, RPL36, GPATCH1, TMSB4X, HNRNPA1, TARS3, HNRNPH3, ZNF579, THOC1, YTHDF2, DHX34, TARS2, GTPBP2, AKAP8L, SNRPA, NQO1, TRNT1, EIF2S3B, SYNCRIP, SNW1, DEK, DHX15, NHP2, CPSF2, HERC5, SRP9, POLR2D, FASTK, SSRP1, DHX30, NARS1, CSTF2, BUD13, TXN, FUBP1, HNRNPH1, DZIP1, PRPF38A, R3HCC1, MRRF, DDX56, EIF1B, NME1, PES1, RPS8, RRP1, EEF1B2, HEXIM2, MRPS23, FASTKD1, CSDE1, CCDC47, TDRD10, RPS10, GTPBP4, RPF1, DHX29, MRPS26, EIF4A2, GEMIN7, CDC40, PDCD7, LSM14B, PRPF4, IPO7, ZC3H8, SF3B1, RPL19, CPNE3, DIS3, CELF1, RPS23, DGCR8, DUT, TFB1M, R3HDM2, TRIM71, CISD2, NYNRIN, U2SURP, ZC3H10, CASC3, EXOSC1, EIF2AK2, MARK2, SFPQ, ZFP36L1, RPL18A, DDX25, U2AF1, CDK5RAP1, IFIT5, HUWE1, RBM43, DDX24, PRPF39, PQBP1, RPL12, EIF4A1, MRPS10, ZCCHC17, NAT10, BICC1, RPS2, TRMT10B, ATXN2, STIP1, TSR1, CIRBP, NCBP3, INTS12, LONP1, TPD52L2, CRYZ, RBM28, SEPSECS, RPS26, EXOG, SNRPA1, ANGEL1, DKC1, IFIT1, HADHB, EIF3K, RPL24, TRMT13, RPL17, GRWD1, POLR2B, CWF19L2, EIF2B2, USO1, PPARGC1A, TWF2, SLU7, EBNA1BP2, PPHLN1, HNRNPA3, BZW1, SAMHD1, RPS6, MRTO4, PABPN1, FASTKD5, MRPL58, PDCD11, PPIG, HNRNPD, NMD3, PTPN1, ZCRB1, RPP14, WDR3, POLDIP3, DARS1, PARS2, RPP40, RPL32, FCF1, RBM47, EIF2AK1, GRSF1, RBM26, PURG, CMSS1, ZMAT2, LARP6, MATR3, RPP30, RRP8, RPS4X, ZC3H7A, ZC3H15, FAU, BCCIP, EXOSC8, RIOK2, NUTF2, CCDC9B, MTFMT, SSBP1, RNASE2, UBE2L3, DIAPH1, PSMD4, SF3A1, LTA4H, EIF2B5, RPLP0, MEX3A, GTPBP10, ISG20L2, KPNB1, MRPL2, HNRNPA2B1, RPS13, TNPO1, ESRP2, CMTR1, NIP7, PRPF18, BOP1, HMGB2, RAN, HMGB1, ZCCHC14, SNRPD2, PUM1, LUC7L, SUMO1, GANAB, RPUSD2, EIF2B3, TSNAX, SWT1, SMAD3, APOBEC2, CLP1, UBFD1, ASCC1, HLA-A, INTS6, SLBP, PUSL1, RBM8A, EPRS1, SRSF7, RPL9, DDX21, PSMC1, H1-5, P4HB, QTRT1, INTS6L, CCDC124, THOC2, PLEC, COA6, RPL7, TASOR, MRPL22, ZRSR2, MRPL10, XRN1, XRCC5, SMG6, MRPL11, RRP15, ZC3H18, ENOX2, NSUN6, EIF2AK4, RPL8, RPL4, MTIF2, DDX54, SND1, EIF4E, SIDT1, CLK3, BRCA1, HSPA8, WARS1, MRPS34, ZMAT5, BCLAF1, OASL, MEX3B, RBMS1, ABT1, CWC25, HBS1L, MRPL54, HNRNPM, GRN, SRP14, ZNF622, MRM2, RPLP2, FSCN1, CAST, MRPL48, USB1, BMS1, CRNKL1, EIF3C, TSLIG3C, DCP2, HEXIM1, NUDT21, IPO8, THG1L, METAP2, ZNF106, RPL13, DDX52, METTL2B, SF3B2, NUDT16L1, RBM22, DDX1, ZRANB2, SEC23IP, DRG1, UTP11, RBMXL1, RRP7A, RBM39, GNL3, EXOSC4, PTBP3, RTCB, ZC3HC1, SON, IGHMBP2, TSEN15, MFAP1, CANX, CPSF4, CLK1, RIOK3, BAZ2A, NOCT, MVP, PABPC1L, C1orf52, UPF1, SARS2, RBFOX2, TRMT2B, MRPS18A, WDR46, WBP4, TDRD3, KRR1, LSM2, INTS5, MEX3C, MKRN1, RPL18, ENDOV, PPIE, AQR, RPL23, ZC3HAV1, ZCCHC24, CSTF2T, RPS24, LUC7L3, ADAR, INTS2, SRPK2, TERT, NGDN, SPEN, YBX1, TSN, RPS18, NAP1L4, FUBP3, TTF2, MAEL, EIF3A, SMG7, DHX9, C1orf35, RCL1, CHD3, PTBP2, SUGP1, SMN1, DNTTIP2, PPWD1, SREK1, EWSR1, RPS19BP1, RBMX2, RNASEH1, SRSF3, RNASEH2C, PTRHD1, XPO7, MRPL49, RPL31, CTIF, ANXA2, TNRC6A, SNRPB, NOC4L, TDRD7, BAZ2B, RPL3L, BCLAF3, MTPAP, YTHDF1, HEATR1, POP1, SCG3, CSRP1, DUS2, TFAM, PIWIL2, MRPL12, XPO4, RPL7A, SNRPE, SLC16A3, MAGOHB, SLIRP, NUP42, G3BP1, API5, POLR2A, LARP1, TRMT44, NUDT16, SRPRA, MRPL50, RBM27, SLTM, DDX49, HDLBP, RAE1, BZW2, GOLGB1, RBM41, DDX42, RCC1L, CNBP, DHX36, RNASEH2B, RPL27A, IPO9, EXOSC9, MCTS1, YTHDC2, C1QBP, TCF20, FAM120B, PAIP2, RNASE1, FDPS, U2AF1L4, RTRAF, SNRPG, RBMS2, MKRN2, MRPL46, APOBEC4, SCAF4, FARSB, AGO3, NANOS1, RPP25, RPL10, SUB1, ZFP36, HABP4, TYW1, DDX50, RPP38, PRPF19, RRP1B, ENOX1, MRPS18B, RSL24D1, PABPC4L, DHX58, DUS1L, DENR, TARDBP, XPO5, NPM1, SMG9, EZH2, PINX1, NXF1, CAPRIN2, DHX57, NOP9, RBM12, SUGP2, EIF2D, UTP25, ESF1, RPL37A, WDR12, PRPF40A, NUFIP1, LARP1B, FNDC3B, RPL29, PSTK, DAZAP1, ALDH6A1, RPL30, SKIC2, AFF4, LARS2, GTPBP3, PEG10, NCBP2, DUSP11, WDR4, RPL21, THUMPD1, ISG20, PEBP1, KHDRBS3, HNRNPUL1, RBM15B, DNAJC17, LAS1L, RDM1, EIF2S3, TYW2, R3HDM1, RBM42, NAA38, IFIH1, PELO, KTN1, ENDOG, PPARGC1B, CNOT9, EIF3J, MRPS30, COL14A1, KRT18, NGRN, NARS2, XRCC6, EEF1A1, RBM25, CORO1A, CNOT11, TFRC, RPL26L1, ABCF1, ARHGEF1, PHF6, MPHOSPH6, SECISBP2L, IGF2BP3, SCAF11, KNOP1, SEC63, EEF2K, YTHDF3, THOC3, DNAJC2, THOC7, TBL2, RC3H1, MTO1, CRKL, SARNP, MRPL19, POP7, NOL10, NUP153, GAR1, TCOF1, PRR3
Column: Table_6.xlsx-HSC_GMP-Symbol
Caption: rate (FDR) <0.05; ≥1.2 log2 fold change was considered for HSC and CMP comparison) (**Supplementary Table 6**)  Click here for additional data file

Paper: PMC6691814 (part 4 of 7)
